Paper: PMC5134458
Gene lists read by software from the paper's tables and supplementary files (Rummagene). Names were converted to human gene symbols, whatever the organism studied; row order is not kept.

Column: sensors-16-01799.nxml--Expert_2
Caption: the alternatives to improve the indexes. Then, the initial approach-index matrix R is formed (**Table 2**)  Initial approach-index matrixC5HVHMMHFHLML
Genes (5): C2, FH, FLT3LG, FUT1, THPO

Column: sensors-16-01799.nxml--Unnamed_5
Caption: the alternatives to improve the indexes. Then, the initial approach-index matrix R is formed (**Table 2**)  Initial approach-index matrixC5HVHMMHFHLML
Genes (6): C5, FH, FLT3LG, FUT1, SLC7A4, THPO

Column: sensors-16-01799.nxml--Unnamed_10
Caption: the alternatives to improve the indexes. Then, the initial approach-index matrix R is formed (**Table 2**)  Initial approach-index matrixC5HVHMMHFHLML
Genes (5): C5, FH, FLT3LG, FUT1, THPO

Column: sensors-16-01799.nxml--Unnamed_12
Caption: the alternatives to improve the indexes. Then, the initial approach-index matrix R is formed (**Table 2**)  Initial approach-index matrixC5HVHMMHFHLML
Genes (5): C2, FH, FUT1, SLC7A4, THPO

Column: sensors-16-01799.nxml--Unnamed_14
Caption: the alternatives to improve the indexes. Then, the initial approach-index matrix R is formed (**Table 2**)  Initial approach-index matrixC5HVHMMHFHLML
Genes (5): C4A, FH, FUT1, LIPH, SLC7A4

Column: sensors-16-01799.nxml--Unnamed_15
Caption: the alternatives to improve the indexes. Then, the initial approach-index matrix R is formed (**Table 2**)  Initial approach-index matrixC5HVHMMHFHLML
Genes (6): C5, FH, FUT1, LIPH, SLC7A4, THPO

Column: sensors-16-01799.nxml--Unnamed_17
Caption: the alternatives to improve the indexes. Then, the initial approach-index matrix R is formed (**Table 2**)  Initial approach-index matrixC5HVHMMHFHLML
Genes (5): C2, FH, FLT3LG, SLC7A4, THPO

Column: sensors-16-01799.nxml--Unnamed_18
Caption: the alternatives to improve the indexes. Then, the initial approach-index matrix R is formed (**Table 2**)  Initial approach-index matrixC5HVHMMHFHLML
Genes (5): C3, FH, FLT3LG, FUT1, THPO

Column: sensors-16-01799.nxml--Unnamed_19
Caption: the alternatives to improve the indexes. Then, the initial approach-index matrix R is formed (**Table 2**)  Initial approach-index matrixC5HVHMMHFHLML
Genes (5): C4A, FH, FUT1, LIPH, THPO

Column: sensors-16-01799.nxml--Unnamed_20
Caption: the alternatives to improve the indexes. Then, the initial approach-index matrix R is formed (**Table 2**)  Initial approach-index matrixC5HVHMMHFHLML
Genes (5): C5, FH, FUT1, SLC7A4, THPO
